Paper: PMC2862292
Source: Rummagene, which extracts columns of genes from supplementary tables. Genes are given as human symbols even where the study used another organism, and not in the table's order.

Column: v1.xml-Table_1-Gene
Genes (19): ACTN4, CD2AP, COL4A3, COL4A4, COL4A5, COQ2, DYSF, GLA, ITGB4, LAMB2, LMX1B, MYH9, NPHS1, NPHS2, PAX2, PLCE1, SCARB2, TRPC6, WT1
